Gene lists read by software from the paper's tables and supplementary files (Rummagene). Names were converted to human gene symbols, whatever the organism studied; row order is not kept.

Genes (6): CCL20 CXCL10 CXCL5 CXCL8 TNFRSF9 TNFSF14
Column: MO-021-D4MO00245H-s001.pdf-37-set_2

Genes (6): CCL28 CCL4 CXCL5 LIF TNFRSF11B TNFRSF9
Column: MO-021-D4MO00245H-s001.pdf-37-set_4

Genes (13): CCL19 CCL20 CCL28 CCL3 CCL4 CXCL10 CXCL8 LIF STAMBP TNFRSF11B TNFRSF9 TNFSF14 VEGFA
Column: MO-021-D4MO00245H-s001.pdf-40-variable

Genes (7): CD5 CX3CL1 CXCL8 DNER OSM TNFRSF9 TNFSF10
Column: MO-021-D4MO00245H-s001.pdf-137-set_2

Genes (22): ADA CCL20 CCL23 CCL3 CCL4 CD40 CX3CL1 CXCL5 CXCL6 DNER IL6 IL7 OSM SIRT2 STAMBP TNF TNFRSF11B TNFRSF9 TNFSF10 TNFSF12 TNFSF14 VEGFA
Column: MO-021-D4MO00245H-s001.pdf-137-set_5

Genes (7): CDCP1 CXCL11 CXCL8 CXCL9 HGF IL18 KITLG
Column: MO-021-D4MO00245H-s001.pdf-138-set_5

Genes (22): CCL19 CCL20 CCL3 CD40 CDCP1 CX3CL1 CXCL11 CXCL6 CXCL8 CXCL9 DNER HGF IL18 IL6 IL7 KITLG LIF OSM SIRT2 TNFSF12 TNFSF14 VEGFA
Column: MO-021-D4MO00245H-s001.pdf-153-variable

Genes (17): CCL13 CCL4 CD274 CX3CL1 CXCL5 CXCL8 IL12B IL18 IL20RA IL7 LIF LIFR MMP10 OSM S100A12 TNFRSF9 TNFSF14
Column: MO-021-D4MO00245H-s001.pdf-209-variable

Paper: PMC12101220
